Source: Rummagene, which extracts columns of genes from supplementary tables. Genes are given as human symbols even where the study used another organism, and not in the table's order.

Genes (609): HCRTR2 SYNM R3HDM1 TMEM35A ASB2 MAGEE2 AK5 MAP2K4 HTR2A PCDH8 RASL11B HPRT1 MTUS2 KCNG3 GRIN3A KCNC2 NPRL3 PRKCZ HVCN1 FOXJ1 ANP32B NGEF DACH2 GPRASP1 PTH1R PTH2R KCNH1 TMEM14A GABRD RTN4 AMPH DPP10 OCA2 TSPAN7 ACOT7 UBLCP1 TMEM132D SPATA7 SH3GL2 SLC27A2 EID2 DYNC1I1 HEBP2 GRAMD2B LARGE1 GIMAP8 PON2 PLCH1 FXYD3 LRRC4C PLEKHA7 RTN3 CAMTA1 NELL2 SYTL4 SCN2A FKBP1B SELENOH ITPKB KCNN3 NPTN DOK1 RAB3C SV2B GPR22 TMEM130 EPHX4 DMRTC1 EIF1B CDH18 LAMP5 RIPPLY2 PHF21B GPR158 CREG2 LRFN5 EMX2 EIF5A2 PCP4L1 GIMAP5 CMSS1 MAGEE1 SATB2 GAPDH SUSD1 ABHD12B PVALB LY6H PARP12 PCDH19 HPCAL4 PLCL2 SMYD3 ATP5IF1 PPIA CMTM3 CHGB PSD3 CIDEA MFNG YWHAG RBP4 CHST3 KHDRBS2 OSBPL10 MYO10 PHGDH YWHAB CDKN2D C20orf141 EPDR1 SIDT1 PLXNB1 BHLHE23 TRIM21 NAP1L5 CLTA MOB3C EPHA4 USP11 IFI35 MAGED1 CASQ1 PGM2L1 BEX1 KCTD1 MAGEL2 BEX4 SCG2 CSRP1 BTBD10 GABRA5 INHBB EEIG2 PODXL ZNF25 MAP3K9 SYT4 CTDSP2 CPNE4 C1orf115 ZNF804A SMO ROM1 RAB9B MCTS1 SLC32A1 HOOK1 CFLAR CLSTN3 ADGRB3 FAM111A ARAP1 NOSTRIN HMGCLL1 PAK5 NETO1 CDK5R2 CDH13 BST2 BEND5 NDN ATP2A2 TMT1A GABBR2 CDH9 CYCS NSF NDUFAB1 ACSBG1 GULP1 RIT2 PRICKLE1 MRTFB TRIM48 ADGRV1 MB21D2 FLRT3 SERPINB6 ME3 NXPH2 MTCL1 RFPL2 VAMP1 PREPL DLGAP2 ZNF233 TCL1B TBR1 ZNF215 LRP4 TMEM204 SCG5 SLC10A4 KHDRBS3 ROPN1L SERPINI1 CPEB1 KCND2 NRXN1 PIDD1 RDH12 ZFHX3 SLC30A9 MRAP2 NECAP1 TSPYL4 NDFIP2 SLC7A5 GIMAP7 TRIM38 HAPLN1 PTPN3 SHE RFK INA LHFPL5 MAST3 GRIK1 CGNL1 GABRA1 PRDM12 NME5 PCSK1 TCEAL7 HMGCR TXNIP ZWILCH LAMA5 ACTR3B RNF175 RSPO2 VSIR CEP41 SUSD4 NELL1 BTBD8 LHX6 VTA1 PDP1 FHL2 KCTD8 YWHAH RFPL1 RIMBP2 SRGAP1 NDUFS4 PAX6 RNFT2 SLC60A1 DCLK1 FAM81A NCEH1 GAD1 CD200 GREM2 FBXL2 RASL12 CDCA5 AQP11 CYP2J2 P3H2 ABHD4 CNKSR2 DGCR6 NRIP3 CHL1 KCNS2 RHBDD2 ELAVL2 CDK20 HSPB3 LZTFL1 ANXA5 TUBA1C MXI1 DOCK1 OPCML GJA4 PLK2 CNTNAP2 SMYD2 KCNA4 ELAVL4 NEFL PRDX6 UQCRH FMO3 INSM2 PCLO CAPS SLC12A5 CACNB4 LRRC8A EGR3 PNMA2 DBI NREP NETO2 RET STMN1 SPA17 SLC2A1 SNX10 CHDH MPST TUBB2A TUBB4B DPYS TCF3 SLC25A4 CALB1 SNAP91 GABRA4 MDH1 GLS TSPYL1 STXBP5L ATP2B1 CKMT1B TUBA4A SLIT2 ANKRD39 LMO4 SUB1 KHNYN HHAT ODF2L CHRM3 FBXL7 MYCBP2 SRARP ELMOD1 MECOM CRYM MRPL15 NPTX1 SLC25A12 KCTD16 NBEA HEATR5A PTPRN2 IGFBP7 BEX2 VKORC1L1 SLC9A6 GPR146 ESRRG GFOD1 HIP1R ZCCHC24 UBXN10 ST8SIA3 LAMA1 SLITRK3 FXYD6 EMILIN1 MLIP BEX5 SASH1 STAR NACC2 ZNF385B DDAH2 ENO2 UQCRFS1 CAMK4 GPT2 PLEKHO2 BEND6 PHF19 HS3ST2 LSS PLAAT1 RAI14 FGF13 CDK14 NUDT11 FLI1 ATP8A2 CABYR SRD5A1 ZHX2 TRIM56 AKR1C3 HYAL1 AUH MKX GPI FERMT2 HINT1 ATP6V1G2 ERICH3 SYT13 BCAS2 TRIP6 INPP5F RNF128 GAD2 ATP6V1E1 TPH2 CNIH3 GIMAP1 PPP3CA ZCCHC12 ALDOA SYNPR SLC39A10 GABARAPL1 PALD1 RND1 FGF9 CALCOCO2 DLX1 WASF1 ATP6V1H WLS OXGR1 ROBO2 REEP1 FAM216A GRAMD1B NAP1L3 NECAP2 HS6ST2 GLRB RAB6B BATF2 ST6GALNAC5 PCP4 DLEU7 JAKMIP1 ENC1 PARP14 CACNA2D3 CAP2 TTC9 TUSC3 TSPAN13 PPP3CB VSNL1 ATL1 GALNT9 ENTPD3 TAFA2 NTN4 KIF3C HECW1 IGF1 STK38 DNAJC6 MOV10L1 MLC1 TP53BP2 CCK CDA NPY5R ALDH6A1 EMP2 PTPN20 SEH1L PGAM1 HIGD1B TCEAL6 DNM3 NOTCH1 KCNV1 GNG3 SLC12A7 HPCAL1 MCTP1 CCNA1 WSB2 HEPH SCAND3 GRM1 CISD1 CDC42EP4 PRC1 GPRASP2 SPTSSB HIPK2 NEFM BOC ATRNL1 SCOC GIMAP6 SPRYD7 AP3B2 GABRB3 ITGB5 TRIM37 TGFB3 RTN1 LRRC2 RNASEH2B ZNF365 ATP5F1C PTPRR SMPX MOAP1 HABP4 PHF14 ID3 PLEKHF1 POMGNT2 SYN2 SORCS3 ATP1A1 CA10 ELOVL4 FRMPD4 CHAF1B RHBDF1 OLFM3 STMN2 NRXN3 TOB2 XK ACAA2 CLDN5 SLITRK4 TAGLN3 ACOX2 TNS2 SYNPO2 TAC1 MYT1L PLEKHB1 TSPYL5 CCNB1 CDH8 NRN1 CARHSP1 ARMC9 PGAP4 STAT4 NIPSNAP1 SDHAF4 NXPH1 CDH10 EZR GPRASP3 MAP2 TDRD10 BASP1 STYK1 PI4KA SNAP25 NAPB PCSK2 RGS7 BEX3 ADCY2 KCNK1 DDX25 PFN2 CADPS PPM1J PTPRT CASP6 CDC42 CBLN4 STRIP2 ZMAT4 PIEZO1 NAP1L2 TRAM2 SLC16A14 TAX1BP3 GPM6A TMEM268 ACACB ERICH5 BBS7 MYO5A FABP6 CDK2AP1 ADD2 DNAAF19 TRHDE NCALD KCNJ6 CLEC14A FSTL5 KIAA1549L TRMT9B IMPA2 CBLN2 NT5DC3 SCN8A RASGRP1 PYROXD2 ADIRF GLRX2 HCN1 SERPINF1 SLC52A3 MAL2 TAFA1 NME1 SLC16A9 H1-2 PPP2R2C CHN1 TMEM132B PPP1R14C MLLT11 PPL
Column: Table_1.XLSX-Sheet1-Supplementary_Table_1_Specific_gene_lists_obtained_in_the_intersection_analysis
Caption: as module-related genes in necroptosis clusters (Figure 8A). Specific gene lists are provided in **Supplementary Table S1**  Specific gene lists for intersectional analysis of the key genes obtained in WGCNA  Click here for additional data file

Paper: PMC10548137
